Paper: PMC9826237 (part 2 of 2)
Source: Rummagene, which extracts columns of genes from supplementary tables. Genes are given as human symbols even where the study used another organism, and not in the table's order.

Column: CBF-40-718-s006.xlsx-cDC2e-gene
Genes (725): ATP5PO NDUFA2 PAICS SSNA1 SNRPB YWHAQ NASP UBE2T ETFA USP1 CDC20 HARS1 HNRNPUL1 JPT1 MZT1 SMCHD1 MCM6 KIF2A NDUFB11 DCUN1D5 IDH3A SMC4 ANAPC5 CDCA4 FLNB RCC1 ILF2 CDKN3 POLD2 PPM1G PYCARD CDKN1A HNRNPR ARHGAP11A GNB2 H1-2 MBD3 UBALD2 NAP1L1 H2AZ2 DNAJC2 MTHFD2 E2F1 MNS1 THUMPD3 ANAPC15 FAF1 NDUFC2 PARK7 ANAPC11 MRPL13 HMGN2 MRPS17 H1-4 CALM3 XTBD1 TUBB2A NDUFB7 SLC25A46 NANS MIS18A SUZ12 NRM TUBA1B DBF4 GMNN DNAJC19 OGFRL1 CDK2 CISD1 CENPA H1-0 SEPHS2 PHB2 SGO1 MIF COX7A2 FXR1 DCPS SNRPD1 LYAR CAPRIN1 TYMS GRK6 PRC1 TEX30 CHCHD1 MCM3 MRPL34 NXT1 G3BP1 RNASEH2B GCAT RANBP1 PRDX4 TACC3 SAE1 ASF1B CDKN2D SPC24 DTYMK CYC1 COMMD3 GAPDH SNRPD2 SUMO2 SSR1 POLR2F PSMG2 HNRNPD ARPP19 GINS2 ERI1 DNAJC9 PPP4C COPS6 HINT1 LSM14A MRPL20 TPR ASF1A TSN PMF1 INCENP LBR TP53 CMC2 MRPS12 COTL1 SNX3 RNPS1 CCNF VDAC1 SF3B4 MRPS14 NDUFA12 PSMC1 ATP5MC2 MICOS10 PGAM1 POLE3 DEK CCDC124 COQ7 NME1 PPP1CC YWHAE MED30 SMC6 CIAO2A KIF11 MRPL23 BUB1B BCKDK SHCBP1 PRMT1 COXFA4 SNRPF ELOF1 GATAD1 EZH2 EBP HNRNPDL MAPRE1 ERH NDUFB8 PSMF1 ADK PCBP2 PSMD7 CTBP1 YAF2 HAUS4 MTCH1 TXNL1 HNRNPK NUSAP1 BAG1 HMGN1 TIMM17A ANP32B MACROH2A1 CTCF STMN1 FBXO5 HELLS ATP5PB RPA2 ATP5MF BOLA2 SDHB TRIM28 CBX1 DYNLL2 CDC34 GTF3A SPTSSA CRELD2 MCM7 BABAM1 TAF6 MRPL40 CD24 MRPL12 RDX MAPK3 PLK1 H2AZ1 RBM8A DTNBP1 SYNCRIP LIG1 EXOSC7 NOP56 TKT HRAS PDAP1 H3-3B ETFB RNF26 PSMC4 DBI NUDCD2 TPX2 CRIP1 NUDT5 NUBP1 CENPL IMPA2 EMC8 EIF5A TIMM22 POLR2D RALY SERINC3 RBBP4 DPM3 C1QBP PRELID3B TIPIN GLTP PKMYT1 TIMM50 NUDT4 ACP1 GADD45GIP1 DTL GOT2 SMC2 BIRC5 CNIH1 DPY30 CCNI PRELID1 TMPO FAM111A MCM4 STIP1 MAD2L1 ATAD2 SNRNP40 STT3B ESCO2 ATP6V1G1 POLR3K SFXN1 NHP2 PCNA NUCLEOLIN PTGES3 TCF19 RNF7 CYCS THOC7 GAR1 STUB1 CLTB NCAPD2 TPI1 NGDN MKI67 ORC6 GNL3 HMGB2 SNRPD3 ACTN4 BANF1 IMPDH2 ACTR10 POP4 RRM1 KPNA2 COX6A1 FKBP3 ME2 UBE2I HMMR HDGF PTBP1 ATP5ME CAMTA1 KGD4 TCEAL9 HNRNPA2B1 NCAPD3 COMMD8 CLSPN VDAC2 RBX1 CSNK2B NDC80 LSM4 CEP55 H2AC8 SWI5 MRPS25 CKS1B CALM2 TCP1 COX20 E2F4 PKM RPS17 DRG1 FKBP2 SMARCA5 GTF2H5 VIM MRPL57 CENPQ UFSP2 EIF4G2 EIF1AX UHRF1 VPS36 SGF29 NDUFC1 COX7C MRPS26 LGALS1 UQCRC1 SLC29A1 ZMIZ2 SNRPG LARP7 RPIA RBBP7 UBE2M EIF4H DDX39B PPM1M STK24 NDUFB10 LSM8 HNRNPA3 TOMM5 RAD54L U2AF2 TLE5 SRSF7 SNRPA POLR2J ATG3 UBE2S RNF126 MKKS HMGB1 RNF187 RAD23A NDUFA11 RAN ELOB SKA1 ABRACL LSM1 MRPS30 MRPL55 HPF1 NDUFA5 CDK4 OAZ1 MRPL18 H1-5 MIS18BP1 NUCKS1 RAD51AP1 NUDC DCK PLP2 PSMB6 ZCRB1 RANGAP1 NAA50 HAUS1 HJURP SF3A3 MAZ ATP5PD MED28 WBP4 SNU13 CCNB1 HMGN5 HSP90AA1 BOLA3 GEMIN6 LAGE3 CARNMT1 NCAPH NDE1 LSM5 SNRNP25 HIGD1A CDKN2C NPM1 SEH1L GTF2A2 ATP5MC3 EIF3L TSSC4 FXN UQCR11 NUP62 ZWINT PIN1 NOP58 KIF23 MAGOH PSMB5 SRSF3 KIFC1 KNSTRN ALYREF PPP1R14A H2AX SSBP1 CIT MRPS18C MRPL49 MXD3 AURKB GART PPP1CA IDH2 SELENOH ARL6IP1 PSMC5 KIF22 PPIA POLE4 PRDX1 PSIP1 COX8A RPA1 HNRNPAB TK1 NAA10 AP2S1 CBX3 ATP5F1B PSMB2 HPRT1 CACYBP SSRP1 TRIOBP RRM2 USF2 SAMM50 EIF1AD PTTG1 PRIM1 MRPL22 HMGB3 KIF15 RACGAP1 TPM4 CLIC1 YBX1 UCHL3 SMC1A ACAT1 STX7 PEBP1 CDCA3 BCL7C CENPH RNF5 RPS12 SMC3 SF3B6 NDUFV2 CSRP1 NCAPH2 PBK TOP2A HSPD1 WBP11 HSP90AB1 NPM3 TAF10 H4C9 CDCA7L THOC6 SNRPE HMCES RAB24 TUBB4B NDUFB6 PLK4 TMSB10 CKS2 CDCA5 PSMA4 TUBB CFL1 SUDS3 CDK1 CBX5 TXN SNRPA1 PPIL1 BUB3 FEN1 CDCA8 EEF1G POLR2C HIRIP3 CENPM EIF4A3 SF3B2 HSPA8 STRAP POLR2I EFTUD2 UBB TUBG1 PPIE PFN1 H3-3A HNRNPA1 DNAJB1 SUCLA2 HNRNPA0 MTPN PSMB7 CCDC34 RBMX2 CDK2AP1 SLBP SET NDUFAB1 FAM204A GPX1 PSMC3IP CCT8 NMRAL1 MDH2 NSMCE4A FZR1 CDCA2 SPC25 PBRM1 MRPL15 PBDC1 COX5A PPP5C LMNB1 HDAC2 YBX3 WDR76 MRPL33 AHSA1 TFDP1 HDAC1 SRSF10 COX19 HNRNPF RPP30 TMA7 PIH1D1 DHFR DAZAP1 RFC4 IPO5 VDAC3 TOPBP1 SRSF1 MCM2 LAMTOR1 PDCD5 ARPC5L SDHD DNMT1 AURKA CCNB2 SYCE2 LAMTOR5 UCHL5 SUV39H1 BTF3L4 PA2G4 RNASEH2C MELK RAD21 TMEM256 MRPS24 UBE2E3 CENPE PDS5A CARHSP1 NOP10 CENPW PCMT1 TPM3 UBL4A SNRPC SLC25A5 CKAP2L MRPL28 RHNO1 SRSF2 TAGLN2 LSM6 LSM2 NSD2 NDUFV3 RFC3 ERP29 HNRNPL NR1I4 GPX4 PPIH ALDH9A1 PHF10 ENO1 NUDT21 PFDN6 HAT1 ELOC RPA3 UQCR10 ACOT7 SERBP1 SF3B5 PTMA NUF2 CHAF1A DCTPP1 MMS22L SMS SMCO4 EED UBE2C VRK1 YWHAH RFC5 RPS27L MRPL4 SRRM1 CETN3 PGP DUT BRCC3 FKBP4 RGS18 RAD51 COMMD1 PTPA NDUFA3 SRSF9 HAUS8 ATP5IF1 TUBA1C NDUFS6 SAC3D1 CENPF MRPL42 TMEM14C GATM ANP32E ALAD NSMCE1 TMEM109 SUMO3 CBFB REEP4 ATP5MC1 STOML2 MRPL51 DDX39A EXOSC8 RCC2 DAP3 TCF3 SARNP THOC3 MCM5 RBCK1 UBE2A ARL6IP6 CCND3 COX5B KNL1 RBM3 PHF5A NELFE ATP5PF CCNA2 EIF2S1 CMPK1 MLEC NONO PCBD2 EEF1E1 EIF3I NT5DC2 HNRNPU BEX3 RFC2 BRD8 U2AF1 MORF4L2 LSM3 PRPF19 SIVA1

Column: CBF-40-718-s006.xlsx-cDC2e-Gene_list_devoid_of_ribosomal_proteins_and_pseudogenes
Genes (722): HNRNPL NOP58 TSSC4 COX19 LSM5 NSMCE4A TUBB2A SRSF10 SRSF7 RFC5 SWI5 MRPS17 MRPS18C ACTR10 TXN ATP5MC3 ACAT1 BOLA3 COX20 CDCA7L EZH2 MCM4 CLSPN MRPL57 RFC4 PSMC1 ATP5MC2 ELOF1 TCF3 BANF1 ERI1 MRPS12 MAD2L1 SYCE2 TIMM17A SF3B5 TUBA1C FBXO5 MRPL15 H1-5 PCMT1 SMCO4 INCENP HSP90AB1 GMNN NUDT4 YAF2 THOC6 KNL1 LSM8 RBMX2 EEF1G ATG3 NSD2 CBFB MRPS24 H1-2 PTTG1 MTHFD2 DEK YWHAQ RCC2 RHNO1 ESCO2 SF3B4 NPM3 ZWINT BRCC3 RAD51AP1 VDAC1 COXFA4 BEX3 PPP1R14A ME2 AHSA1 HSPD1 BTF3L4 PSMC4 KIF11 RBM3 SNRPD2 RBCK1 SUZ12 CMC2 NONO TYMS CSRP1 NAA10 PARK7 PHF5A MZT1 NDUFA5 MIS18A CYC1 SNRPB UBE2S SNX3 PTPA CENPW CDCA3 BRD8 ILF2 MAGOH RRM1 ATP5PD GADD45GIP1 NDUFA2 FZR1 CARNMT1 TLE5 GINS2 HPF1 SNRPE MRPL33 LIG1 TMSB10 PLK1 COX5A GEMIN6 SNRPF SFXN1 PSMC3IP CRELD2 CENPF PSMD7 FXR1 ERH PPP1CA HAUS1 NDE1 PPP5C SARNP SUV39H1 RPP30 ZCRB1 STK24 POLR2F PRDX4 NAA50 LAMTOR1 PRELID3B ANAPC11 DNAJC19 HAT1 IPO5 SMC4 NUDC TUBB4B COX7A2 SEPHS2 TPM3 SSRP1 H1-0 CBX5 EBP CDKN2C BIRC5 UBE2A SMC1A NR1I4 KGD4 NDUFB10 HDAC1 GNL3 YWHAE CDKN2D NCAPD3 SAE1 RPA3 RANBP1 HIGD1A DAP3 DNAJB1 CBX3 MAPRE1 HNRNPF SMC2 NGDN POLE3 RNPS1 PIN1 MRPL23 NMRAL1 POLD2 SAC3D1 DHFR HJURP ATP5PF ALAD VRK1 STOML2 RBX1 HELLS TIMM50 VPS36 GRK6 ALDH9A1 CTCF CTBP1 MRPL20 MRPS14 GLTP DTYMK SPC24 EIF2S1 REEP4 EXOSC8 DDX39B PDS5A IDH3A E2F1 PGAM1 G3BP1 UQCRC1 COQ7 ATAD2 TOPBP1 NDUFA3 JPT1 EEF1E1 FAM111A DPM3 ARL6IP6 BCL7C COMMD3 H2AC8 MRPL12 SMS SPTSSA GAR1 CDK2AP1 CDCA5 UBALD2 SLBP LAGE3 SUCLA2 PRMT1 COMMD8 RDX SDHB SLC29A1 ANAPC15 MAZ GART NUCKS1 CIAO2A SRRM1 TCF19 SET COX6A1 SERINC3 AP2S1 ERP29 PPIH NANS NDUFA12 UBE2I MRPL18 CBX1 CDK4 MRPL40 E2F4 RFC2 TUBB TOMM5 COTL1 PCBP2 CDCA2 LSM2 SHCBP1 GATAD1 ARHGAP11A H2AZ1 MLEC NUF2 CAMTA1 UBE2T EIF5A PTGES3 SKA1 MED30 RAD23A PHF10 HPRT1 VIM TCEAL9 SDHD ETFB DRG1 GNB2 MXD3 USF2 COPS6 MELK PRC1 NOP10 HMGN1 TOP2A PTMA TPR NCAPH NXT1 POLR2D DCK MRPL42 FXN MCM2 WBP11 EIF4G2 SUDS3 NDUFA11 HMGB2 CCDC124 CEP55 CDC34 GTF3A UQCR11 NDUFC2 SRSF9 NHP2 HNRNPA1 RFC3 CALM3 H2AX IMPA2 HNRNPK THOC3 GPX1 EIF1AX PSMC5 LGALS1 PSMF1 RPIA POP4 CAPRIN1 SNRNP40 RAD54L MKI67 PBK HINT1 MORF4L2 PAICS TXNL1 NDUFV2 TSN SUMO3 RAD51 EXOSC7 MCM6 MRPL34 SELENOH NDUFS6 PPP1CC YWHAH DBF4 TRIM28 C1QBP TP53 ASF1B NOP56 THOC7 PIH1D1 EIF3L CENPL ATP5F1B NPM1 CDKN3 AURKB PRDX1 CDCA8 EIF1AD CKS1B PEBP1 MCM7 ATP5MF BUB3 LBR HNRNPAB UCHL5 RNF5 CHAF1A ACP1 NDUFB11 STT3B PLP2 ATP5IF1 KIF22 NDUFB6 DBI SLC25A46 UQCR10 PCNA CDKN1A PTBP1 ABRACL OGFRL1 RACGAP1 UHRF1 NSMCE1 H3-3A SEH1L EED ORC6 MACROH2A1 PDCD5 UBE2M PRELID1 KIF23 ARPC5L EIF4A3 HDAC2 TCP1 NAP1L1 UBE2C TFDP1 CENPE TUBA1B DAZAP1 CENPQ ADK CDC20 NUP62 MBD3 CCT8 PKM SIVA1 SERBP1 U2AF1 XTBD1 TUBG1 TMPO ZMIZ2 HNRNPUL1 IMPDH2 NCAPH2 TAF6 PSMB6 MRPL28 RBBP7 MTCH1 CRIP1 CCNI TAF10 SNRPA RPA2 CCNB2 RBM8A NDUFV3 PPIL1 TPX2 RAN NELFE RNASEH2C CIT POLR2C MICOS10 CCDC34 TIMM22 LMNB1 SLC25A5 PPM1M HNRNPA0 UCHL3 ELOC NUCLEOLIN BUB1B PPIE HMGB3 FKBP3 SPC25 SNRPG RAD21 CISD1 PFDN6 CDK2 TPM4 PPM1G RNF187 DCTPP1 HNRNPD ANAPC5 SYNCRIP HMCES SSR1 ALYREF MRPL22 CNIH1 GOT2 SMC6 NDUFB7 NUDT5 HIRIP3 UFSP2 KPNA2 CHCHD1 CCND3 MMS22L SF3B6 UBB RAB24 NDUFAB1 NDUFC1 GATM CACYBP STRAP CENPH STX7 PSMB2 PGP SNRPA1 TK1 EFTUD2 MED28 YBX1 DNMT1 RNF7 H2AZ2 LSM1 LARP7 ATP5ME PKMYT1 ATP5PO NRM HMGB1 STUB1 SNRNP25 LSM3 HMMR MRPS26 MDH2 ACTN4 ASF1A PRPF19 MIF PSIP1 KIFC1 HAUS4 ACOT7 RBBP4 SRSF1 MRPS30 PFN1 DTL SMCHD1 ENO1 FKBP2 FKBP4 THUMPD3 RPA1 WDR76 FAF1 PSMB7 CCNA2 SAMM50 ARPP19 NDC80 NASP SGF29 PPP4C CYCS TPI1 BOLA2 UBL4A ANP32B KIF2A ATP6V1G1 SRSF2 NUBP1 BCKDK DDX39A LSM4 MAPK3 HNRNPA2B1 HNRNPU COX5B TACC3 GPX4 SRSF3 SF3A3 MRPL49 SGO1 YBX3 GTF2A2 TMEM109 SSNA1 SF3B2 CARHSP1 SNRPC NUSAP1 BABAM1 HARS1 PSMG2 DPY30 DTNBP1 HDGF TMEM14C MRPL51 DCUN1D5 TKT POLE4 HMGN2 SSBP1 CFL1 PBRM1 PCBD2 RANGAP1 POLR2I UBE2E3 SMARCA5 LYAR CLTB U2AF2 SNRPD3 SNRPD1 ETFA TAGLN2 VDAC3 PA2G4 MTPN FAM204A TMEM256 NME1 GAPDH CCNB1 RNASEH2B NUDCD2 HNRNPR H4C9 PLK4 NUDT21 TIPIN CLIC1 PPIA USP1 CKAP2L ELOB HNRNPDL HRAS TRIOBP VDAC2 DCPS FLNB NDUFB8 NCAPD2 SNU13 LSM14A CD24 TMA7 AURKA RNF126 MRPS25 IDH2 WBP4 KNSTRN MCM5 FEN1 PYCARD RGS18 SMC3 HSPA8 POLR3K HAUS8 PDAP1 PHB2 CENPM ARL6IP1 ATP5PB CDK1 H3-3B MRPL4 CETN3 SUMO2 CKS2 MIS18BP1 PMF1 PBDC1 PRIM1 EIF3I PSMA4 PSMB5 RNF26 LAMTOR5 CENPA OAZ1 KIF15 DYNLL2 RCC1 MRPL55 RALY CMPK1 STMN1 HSP90AA1 CSNK2B BAG1 RRM2 TEX30 H1-4 ANP32E HMGN5 LSM6 DNAJC9 MKKS COMMD1 GCAT COX8A STIP1 EMC8 DUT MCM3 EIF4H CCNF POLR2J HNRNPA3 CALM2 CDCA4 MNS1 MRPL13 GTF2H5 NT5DC2 DNAJC2 ATP5MC1 COX7C

Column: CBF-40-718-s006.xlsx-cDC2f-gene
Genes (458): BCAT2 SF3B6 CHMP2A COX6C MRPS33 GPX1 GPSM3 DERL2 NME1 RBM17 TMA7 ATG3 ATP5IF1 TMED7 ATP5MC2 SELENOF STMN1 PLBD1 PABPC1 TMED10 NANS CYCS RPL13A BAG1 CCNB2 RPL36AL SELENOS SEC11A ANP32E SUCLG1 SPCS3 JTB LSM4 YIF1B OAZ1 HSPA5 AP2S1 TXN TXNDC15 CRCP ANXA6 SARNP HSP90B1 ERP44 PGAM1 GLO1 AIF1 AIMP1 MYDGF MRPL57 CTDP1 PLAC8 COPE BAK1 SNRPA GNG12 SRM MYL12A SSR2 SPCS1 TLE5 CENPW DYNLL1 CHCHD2 TXN2 LLPH SCAND1 NDUFA3 ATP5F1A HNRNPA3 CST3 SPTSSA RPL22L1 PDIA3 CYB5A COMMD8 TCP1 PCBD2 POLR2M DDOST LSR COX7B ERP29 SLC39A7 PPIA NDUFA2 AURKAIP1 PSMA3 PSMB7 AP2M1 SPP1 GLIPR1 COX6A1 JAML COX8A TMSB4X FYRD1 RPL31 CANX PPIB DNAJC3 RBM8A RER1 SDF2L1 FMC1 SLC25A5 UFM1 UQCRQ AKR1A1 ANAPC15 RNASE6 RAB32 MTCH1 RGS19 RPL7L1 CMTM7 H2AZ2 UQCR11 SMDT1 NDUFC1 CHCHD1 ALOX5AP CIAO2A COXFA4 BTF3 NUCKS1 GOT2 PTPA PSMB6 UQCC5 SPCS2 TMED9 TRAM1 H1-2 CRELD2 ATP5PO EIF4EBP1 OST4 UQCRC1 PSMB8 COPZ1 TALDO1 NDUFB8 LMAN2 MRPL32 MTMR14 PSMA2 PAFAH1B3 SWI5 ARF5 GLTP PTTG1 DAD1 PPP1CA OLFM1 PSMB4 NDUFA11 UNC119 FDPS SSR3 SMN1 NDUFB2 GTF3C6 RBM3 ARPC2 ATP5MC3 NUCB2 PSMD14 CALR ARF1 GET3 VIM MRPS28 NDUFB6 MRPL12 LY6E RAB7B LRRC59 MRPS18A YBX1 PDIA4 PSMC2 TRAF3IP3 PFDN2 ACTR3 MRPL42 PLEKHO1 MPC1 HNRNPC GCAT UBE2N PRDX1 LSM5 SELENOK MRPS14 MYL6 SSU72 DCUN1D5 TWF2 NDUFS4 TRAPPC4 LSM7 C1QBP ITGB7 TEX261 EIF3G PSMB1 CMPK1 UBE2C RPN1 COX6B1 RPS17 GTF3A CLIC1 FKBP2 ACTG1 CD9 GTF2H5 PLP2 UBE2S LGALS1 ATP5MF TMEM256 PIN1 ATP5PF RPL28 YWHAE PPT1 DENR SEC61A1 IFT20 RAMAC CACYBP PDRG1 GNB1 EIF5A IRF8 MACROH2A1 TMED2 SPG21 LAMTOR2 CRIP1 HP1BP3 RPS27L POLR3K CDCA3 TOMM22 POMP SELENOH MLEC COX7C ACSL5 BIRC5 DBI SEC61G COX5B PDAP1 SNRPE IDH3G PFDN1 UQCRB COTL1 SDHB EIF1B TOMM5 ARPC5L MYD88 MRPL20 ARL2BP TNNI2 PDIA5 TIMM17A SLC35B1 H2AZ1 SNF8 COMMD6 CDKN3 FAIM RSL24D1 GNB2 DAP ATP5F1C OAT DDX39A TXNDC5 EIF2S2 PSMB2 PRELID1 PPP1R14B NDUFA12 SERPINF1 TMEM258 SNRPC MRPS12 MIF RGS10 SRP19 UFC1 ANXA2 GORASP2 PSAP UBL5 ANXA1 CHTOP DNAJB11 UQCRFS1 SNRPF SERF2 RAC1 ABRACL ATP5MC1 NDUFA13 PPA1 NAGA DAZAP1 TRABD CKS2 TFG CNPY2 SAMM50 GAPDH COX7A2 EIF2S1 PARK7 CETN3 CKS1B SRP9 SIGMAR1 NDUFB4 MDH1 NDUFS8 KRTCAP2 HINT1 CCDC12 TBCA PTMA RPF2 NUDT21 PSMA5 SNRPD3 RAN P4HB SEC11C MRPS18C PSMA1 NDUFS5 GCSAM KRCC1 TMSB10 BANF1 MRPL36 ATP5ME MANF CKB SEC61B MPEG1 POLR2I POLR1D PFDN6 GPR171 PTMS CAPZB CHURC1 H1-0 MICOS10 RNF7 DCTN3 OSTC EMG1 RAC2 LDHA BET1 ARPC1A ATP5PB ORMDL2 UBE2L3 PPP1R18 LSM6 TBCB CENPA SH3BGRL RRP15 CFL1 PSMB9 FCF1 MRPS21 MRPL54 PITPNA CLPTM1L RNASEH2C RAMP1 MRPL18 HMGN2 NAAA ELOB NDUFA8 DYNLRB1 NDUFB7 CD8A HMGN3 ALDH9A1 TPM3 STT3A MRPL30 GRPEL1 HMGN1 ARPC5 BATF3 NPC2 P2RY14 GUSB PPM1M NDUFB9 SURF4 THOC7 PFN1 NDUFV2 BLOC1S2 CCT7 NDUFS6 SEPTIN9 SNRPG NDUFB11 EIF6 SH3BGRL3 CD24 PDIA6 NGDN NHP2 CASP6 CYB5R4 RNH1 HMGB1 SNRPD2 KNSTRN CORO1A TIMM13 HDGF ARPC3 RPN2 PLEKHJ1 ATP5MK HMGB2 MGAT2 CDK2AP2 RALA PSMB3 ATP5F1B PSMB5 PSMA4 H2AX CWC15 CALM3 SERP1 ARL6IP4 CDCA8 PSMD8 EBNA1BP2

Column: CBF-40-718-s006.xlsx-cDC2f-Gene_list_devoid_of_ribosomal_proteins_and_pseudogenes
Genes (452): SRP19 ARPC5L COPE NANS LSM4 RRP15 LY6E SEC61B DENR SNRPA PSMD14 PSMA4 MYL12A HINT1 MRPL12 PSMA1 ATP5F1B PRDX1 YWHAE PIN1 COX6A1 RBM3 NDUFA2 ANXA6 MRPL57 GTF2H5 TRAF3IP3 RNF7 CDCA8 PARK7 SMN1 CETN3 SEC61A1 PDIA5 TBCB ATP5MK CAPZB AIF1 FCF1 MRPL36 NDUFA8 COX7C MRPS18A SPCS1 ALDH9A1 RNH1 SIGMAR1 HNRNPC UQCC5 ATG3 JTB JAML SH3BGRL SNRPC ATP5MC1 SNRPD3 NDUFS4 RNASE6 H1-0 NDUFA12 ATP5F1C MYD88 NDUFA3 ACTR3 UQCRQ SPCS2 SPP1 COPZ1 CMPK1 PSMD8 GUSB EIF2S2 CASP6 YIF1B PFDN6 POLR1D SPTSSA P2RY14 HNRNPA3 SNRPE H2AZ1 ATP5MF UBE2N PDAP1 AP2S1 PLEKHO1 UBE2L3 GET3 GLTP CWC15 DERL2 PSMB2 GCSAM NDUFA11 SLC25A5 GNB1 NDUFB9 ARF1 TIMM17A GPX1 SWI5 PGAM1 CENPA RPN1 CCT7 SEC61G PTPA DCUN1D5 BET1 PPP1R18 CD9 COX5B PITPNA AP2M1 TNNI2 CYCS PPP1R14B ERP44 RAB32 THOC7 POLR2I DAZAP1 ACTG1 PPP1CA CRELD2 CYB5R4 TCP1 NAAA LSM7 SSU72 RGS19 SLC35B1 CDKN3 TWF2 ARPC3 TOMM5 CHURC1 HSP90B1 H1-2 SF3B6 ANAPC15 LAMTOR2 TMSB4X EIF1B TIMM13 SEC11C HP1BP3 UQCRFS1 NHP2 SSR2 TMED10 GRPEL1 GLIPR1 PAFAH1B3 TMED9 MRPL42 SEPTIN9 RNASEH2C CDK2AP2 TMEM256 UBE2C TOMM22 CORO1A P4HB SPG21 FKBP2 ARF5 CDCA3 CD8A DDOST NDUFB4 PSMB3 CANX PLP2 CACYBP ARL2BP EIF6 DCTN3 MRPS18C POLR2M COXFA4 ATP5MC2 COX6B1 TMA7 GPR171 GCAT MRPL20 TRAPPC4 PFDN2 NPC2 OST4 POLR3K MICOS10 NUDT21 CIAO2A MIF CHMP2A RALA PDRG1 IDH3G TRABD NDUFV2 PSMA3 YBX1 DDX39A PSMB8 NDUFC1 CLPTM1L ATP5F1A RBM17 RBM8A PPT1 NDUFB7 BIRC5 GNG12 TALDO1 MLEC NAGA MTCH1 MRPS28 MRPL30 SNRPG NDUFB2 BAK1 SERP1 TMED7 PPIA LRRC59 SCAND1 COTL1 CNPY2 NME1 PSMB9 ANXA2 DNAJB11 NDUFB6 MANF MRPL54 PSMB7 PABPC1 SPCS3 SAMM50 MPC1 CTDP1 MYL6 ORMDL2 SRP9 UFC1 CALR HMGN1 OAT OAZ1 SDF2L1 UBE2S LSM6 PTTG1 SNF8 RPF2 VIM NDUFS5 MRPS33 LSM5 COX8A PSAP SLC39A7 UQCRB FDPS CD24 CKB TRAM1 EIF3G PPM1M PFN1 ATP5IF1 NGDN PSMB4 NUCB2 RGS10 KNSTRN COX7B NDUFS6 PSMB1 ARPC5 HSPA5 PSMA2 HMGN2 TMSB10 SELENOK PFDN1 EBNA1BP2 BAG1 PSMB6 CCDC12 IFT20 CRCP OLFM1 PSMB5 SUCLG1 TBCA TXNDC15 PPA1 ATP5PF EMG1 SMDT1 ALOX5AP KRTCAP2 HMGN3 ARPC2 CHCHD1 LMAN2 UQCR11 MRPS12 GPSM3 COMMD8 AIMP1 BANF1 CRIP1 NDUFA13 MDH1 ELOB BTF3 CFL1 SURF4 SERPINF1 POMP RPS27L TMED2 H2AZ2 PCBD2 H2AX COMMD6 TXN DAP FAIM COX6C ATP5MC3 CLIC1 LDHA LLPH RAMAC ITGB7 BCAT2 DAD1 CKS2 SNRPD2 RER1 NDUFB8 SSR3 CHCHD2 ATP5PB BATF3 SRM MGAT2 PSMC2 SDHB RPN2 HMGB1 EIF2S1 ANXA1 STT3A NUCKS1 PLAC8 CALM3 TXN2 ERP29 SH3BGRL3 PRELID1 GAPDH CCNB2 PDIA6 MTMR14 TLE5 ANP32E CST3 PTMA HDGF DBI MRPS14 HMGB2 ABRACL KRCC1 MPEG1 GTF3A MRPL32 PDIA4 RSL24D1 BLOC1S2 TFG LSR MRPS21 GLO1 COX7A2 STMN1 PSMA5 PLBD1 SELENOF SARNP LGALS1 NDUFS8 SEC11A OSTC MACROH2A1 CKS1B TPM3 PPIB CENPW ARL6IP4 RAC2 NDUFB11 MYDGF AKR1A1 RPS17 IRF8 TMEM258 PTMS MRPL18 RAB7B C1QBP UQCRC1 DYNLRB1 AURKAIP1 TEX261 CMTM7 GOT2 TXNDC5 UNC119 UFM1 UBL5 EIF5A FYRD1 SERF2 CYB5A EIF4EBP1 CHTOP RAC1 ACSL5 ATP5PO GORASP2 FMC1 RAMP1 SNRPF DYNLL1 PDIA3 DNAJC3 GTF3C6 ARPC1A PLEKHJ1 GNB2 SELENOH SELENOS RAN ATP5ME

Column: CBF-40-718-s006.xlsx-cDC2g-gene; CBF-40-718-s006.xlsx-cDC2g-Gene_list_devoid_of_ribosomal_proteins_and_pseudogenes
Genes (121): PTP4A3 LMO2 LGALS1 UQCR11 APOE NDUFB8 AKR1A1 NDUFV2 DAD1 SF3B5 SAMHD1 CTSB NDUFB9 LMAN2 NDUFC2 COX6C FAM32A DNAJC8 ZCRB1 YWHAB PAK2 IRF7 DPH3 OST4 RBM7 RAB5C GNG5 SUMO1 GNB1 CCR2 LY6S SELENOK FDPS TGM2 MRFAP1 SDF4 MBNL2 COX7B ARPC1A SON SELENOF CYB5R3 VIM ITM2C SNRPB COX5A IER2 PPIA GPX4 SSR4 RER1 UQCR10 SNU13 DSTN HINT2 CD47 CIAO2B ANXA1 ADIPOR1 EDF1 FOS DDRGK1 MRPL33 BST2 ARPC3 UQCRQ IDNK GHITM PSMA3 TXN SPINT2 ANXA2 RALY SNF8 NDUFB7 IFITM3 MRPL30 TMEM160 FUNDC2 ESD ATP5ME TSPO UBE2N AUP1 AURKAIP1 NDUFA7 DDX24 ANAPC11 H2AZ2 AK2 PSMD4 SEC62 EEF1D BRK1 COX6A1 UQCC2 SH3GLB1 TONSL CHMP4B S100A10 STAT3 ATP5PF SLC25A4 PSENEN NDUFA8 FIS1 PSMB1 TMEM256 CSRP1 RRBP1 DYNLRB1 EEF1G ATP5F1D SRP14 NDUFB5 IGFBP7 RTF1 JUN TMEM167A COXFA4 SMARCD2

Column: CBF-40-718-s006.xlsx-cDC2h-gene; CBF-40-718-s006.xlsx-cDC2h-Gene_list_devoid_of_ribosomal_proteins_and_pseudogenes
Genes (370): CEBPZ FUCA1 GOT1 SNRNP70 N4BP2L1 IKZF1 TRIM26 PNRC1 CDC42SE2 ITGA4 PLPBP MARCHF7 AAMP SRSF10 ZFP36L1 UBXN4 KLF6 ERLIN1 TMEM243 ADRM1 PRCP RAB10 RBM7 NUCLEOLIN TRAPPC5 HSPA5 YEATS4 TM6SF1 ZYX PPFIBP2 PDE4B YWHAH IER2 RBBP6 CDK9 LAPTM5 CSNK1D TRAF1 PAFAH1B1 SMC6 CSF2RB IRAK1 PTBP3 SP140 IK LBH SFPQ BCL11A RAB14 HNRNPU MVB12A ELF1 STK11 DOCK10 PTBP1 ISY1 TTC14 PLEKHO1 MAPK1 IQGAP1 NRBP1 CIRBP AUP1 ARHGAP30 LMO4 SAT1 NUDT9 RUNX3 STX5 DUSP5 DDX3Y GADD45B FNBP1 KMT2E ANKRD44 DNAJA1 ZFP36L2 PTEN NFKBIE ATP6AP1 TCEA1 LUC7L2 TNFAIP8 DLGAP4 STK17B MARCKS PID1 HNRNPA2B1 CD44 P2RX4 FERMT3 BCL10 LACTB ATF4 GFPT1 ACIN1 SYNCRIP PNN CYTH4 SLAMF7 SKIL NR1H2 PIP4P1 PKN1 SBNO1 SLC25A20 RBBP7 TECR RNF10 SPTY2D1 NEURL3 SRSF6 PPP3CA GNA13 SNW1 CCNI SMCHD1 MOB1A RIOK3 FUBP1 FGR HSP90AA1 B4GALNT1 YTHDC1 ODC1 VCP VPS37B PTPRE NXF1 GPR132 NOP56 SPOP ATF3 ATP1B3 PCIF1 MAP4K4 AGPAT4 TAP2 CD244 NCOR1 NSD3 GPD2 ETF1 SRSF5 MBNL1 VAMP2 SMARCA5 COQ10B SAMSN1 DDX24 ATRX TNFRSF1B TRA2B PAPOLA PRPF40A TAMALIN HNRNPDL RPSA HNRNPUL2 TRAFD1 MAN2B1 MEF2C DOCK2 AKAP13 EPRS1 TMEM123 SPECC1 MTA3 PIK3R1 NFKBIA YRDC MYCBP2 IFRD1 PLEKHO2 ATP1A1 UBE3A ARRB2 SF3B3 UBAP2L PLAUR DPP4 P4HB IL1R2 TPR MVP BIRC3 CYB5B ORAI1 HNRNPR TOP1 U2AF2 DHRSX PTGES3 PURA CSK NUCKS1 IFNGR1 XIAP MAP3K1 OTULINL NFE2L2 ST3GAL5 PRKAR1A TMEM234 MAPKAPK2 HNRNPL BCLAF1 NDEL1 SLC3A2 MIF4GD OTULIN TIFAB VRK2 LYN GTF2B LTA4H CLPTM1L NCF1 NUAK2 NFKB2 PPP1R15A CRTC3 SLC38A1 TMED2 HNRNPM PURB PTPRC EIF5 RNF19B PTMS DENND4A SRSF1 RBM5 PLEK AGPAT3 MATR3 DAPP1 CYRIA CDC37 ARF3 IER5 ARIH2 PTPA MAP3K14 MTCH1 JAK1 ZC3H7A ZMIZ2 YY1 LYPLA2 PKIB SON WDFY4 NAAA CCZ1 PSMD7 PRKCD NPEPL1 FMNL1 CSRNP1 OTUB1 TCF25 ITGAX SRRM1 STAT1 LRRFIP1 EIF4A2 DERL1 WNK1 ATP6AP2 SENP6 SLC38A2 TOB2 FLNA KNOP1 CBFA2T3 USF2 RAB8B RSRP1 CLTC ZNHIT1 SMARCE1 UCK2 IFNAR1 WASF2 TBC1D4 SLC6A6 PRKCB MAPK14 ASS1 NABP1 MTDH RALBP1 BRD7 UVRAG PCNP HAVCR2 NIPBL KIT DNAJB14 CSDE1 MYO1G CLEC12A RNF149 NMT1 ZC3HAV1 CDV3 RTN3 STAT3 PIM1 GRK3 RRBP1 RASSF5 NCAPH2 LGMN CHD4 NR2C2AP DDX39B TRPS1 PIP4K2A TMED7 EIF4G2 CCDC107 RNF4 APBB1IP FILIP1L KIF5B TACC1 KRIT1 SF1 DDX21 FUS WDR1 NFKB1 WIPF1 MAT2A FBXW2 PANK2 THRAP3 TRIM28 EIF5B FLT3 ST8SIA4 CDC5L SF3B1 KCTD12 TAP1 ATXN7L3B DUSP2 EIF4E IRF2 HERPUD1 RTF1 JUND HMG20B KLF4 SIRT7 IL21R SQSTM1 PUF60 GPS2 ARFGAP2 COMMD4 MKNK2 STX16 GCH1 AHCYL2 IVNS1ABP THEMIS2 TLN1

Column: CBF-40-718-s006.xlsx-cDC2i-gene; CBF-40-718-s006.xlsx-cDC2i-Gene_list_devoid_of_ribosomal_proteins_and_pseudogenes
Genes (324): KLF2 PFKFB3 MAP4K4 SLC6A6 ST8SIA4 TPM1 SPECC1 GSDMD DUSP1 RRAD NCF1 NFKB2 ETV3 ADORA2A PPP4R2 NAMPT FAM32A RAP2B ASRGL1 PMAIP1 KTN1 SERINC3 NFKBIA TMEM123 AK2 FABP5 RTN4 PTGER4 TSPAN33 LGMN SERPINB9 TBC1D1 BRI3 UBE2L6 MIF4GD GPX4 NMRK1 CCRL2 LST1 DYNLT2B SWAP70 LACTB MRPL14 EMD HTRA2 IL15RA H3-3B SRI ASAP1 UBC ITM2B FXYD2 PLIN3 PCGF5 CLIC4 GABARAP CSRP1 SRGN CRIP1 ATP6V0B PNRC1 GCH1 LSP1 SQSTM1 ELK3 CASP3 BASP1 AEBP2 ADAP1 USP18 LAD1 IER5 MAFF TNFRSF1B RHOG BHLHE40 KLF6 CORO1B NMT1 STAT1 ARL5C NECTIN1 SLCO5A1 GHITM IFI30 RASSF4 RASSF2 TRAF1 CCL5 TRPS1 GADD45B PLXNC1 ALKBH6 TNFAIP3 CITED2 PSME2 TAMALIN LAMP1 ENO3 PELI1 ZFP36 SCPEP1 PLAAT3 TUBB GPR132 SPRED1 LITAF FOXP1 AKAP13 GPR137B GRB2 TUBA1A SKIL AHCYL2 MVP GUCD1 PTPN2 NSMCE3 NUDT17 CCND2 TBC1D8 HERPUD1 NFAT5 GLIPR1 TBC1D10A IFT57 CDC42EP3 WNK1 IL4I1 TANK MMD UBB MYO1G MAP3K14 H2AZ1 ITGA4 SAMHD1 PTMS ICOSLG POGLUT1 DNASE1L3 BIRC2 ACTN1 CHKA TNFRSF4 EDF1 TBC1D4 PSME1 MARCKS PGAP2 RAB21 RCSD1 RAP2A CLEC2D BTG1 NINJ1 BATF3 CD83 BMP2K RASSF3 MXD1 ARPP19 TMCC3 SDHAF1 S100A4 GDI1 FLVCR1 B2M SNN CYBA ARF4 RHOB IFRD1 TGIF1 KMT2E OS9 CD63 ANXA3 CLPTM1 ROGDI REL TMEM176B TCF7 UAP1 NOSTRIN SYNGR2 PIM1 SPINT2 SELENOK RFTN1 AVPI1 IL21R GNL2 GLA STK4 NFKBIZ FCER1G B4GALNT1 SLC7A11 SLC3A2 N4BP2L1 FSCN1 TNFRSF18 ANKRD33B RAB8B H3-3A CACNB3 SLC4A8 ISCU CDKN1A MXI1 NPC2 DOK1 ACTG1 PIK3R1 STXBP3 MARF1 EIF1 ZFC3H1 CD274 ETV6 RRAS2 TAPBPL DUSP5 ZFAND6 PREX1 ID2 BAIAP2 NECAP2 RGS1 CTSZ JUNB MICU1 TSPAN3 CD47 RNF19B ZMYND15 CD40 SOWAHC NFKBIE GRK3 WASHC1 ICAM1 PLSCR1 OSTF1 OGFRL1 MCEMP1 IL4R SAMSN1 CNN2 GLIPR2 TAPBP RAB9A CCDC88A SEMA7A RGS3 IL1RN STARD7 IL2RG CTSS ITM2C PRNP ZEB2 IKBKB CALM1 FAS UVRAG MAPRE2 RELB TMSB4X VSIG10 TUBB2A SOCS2 TMEM176A ARL5A FBRSL1 APLP2 CYRIA SUMO2 EMC8 IRF1 MAP3K8 SDF4 ANXA2 VAMP8 TMBIM1 FILIP1L CCR7 GYPC SUB1 ZFP36L1 LRRC58 CTSH SELPLG EIF4A2 SINHCAF CACNA1S ANXA4 CFLAR SH3GLB1 EFHD2 SBDS STIMATE DUSP11 EPSTI1 ITGB1 CD200 LRRK1 MREG TMEM39A PTGS2 ARHGAP31 CERS6 ARL4C MARCKSL1 PDE4B RNF181 CXCL16 FOXP4 PPP1R15A TTYH3 BIRC3 RNF115 FAABTP

Column: CBF-40-718-s006.xlsx-cDC2l-gene; CBF-40-718-s006.xlsx-cDC2l-Gene_list_devoid_of_ribosomal_proteins_and_pseudogenes
Genes (192): POU2F2 TGIF1 CRLF2 TMED3 GPR132 ETV3 TGFB1 ENO1 KLRK1 PITPNA PIM1 LMO4 NLRP3 HILPDA SRGN TMED5 EIF4A1 TMEM176A MED11 CTSA TRAPPC5 S100A4 H3-3B LRRFIP1 IL2RG GM2A LAT2 MYO1G FCGR2B EMB CD7 TRAF1 IFI30 HM13 TNFSF9 CDC42 AVPI1 CTSH RASSF4 JUND CD47 AHNAK CCR2 RELA CLEC10A PRR7 TECR ARHGAP9 LAPTM5 DNAJA1 CKS2 SMPDL3A CDKN1A CTSZ GPX4 BCL3 CCND3 CD74 VRK1 TEP1 CD53 MACROH2A1 ZYX CYBA EZR CD14 WSB1 FOXN3 DUSP2 IL1B CD68 TUBB6 BHLHE40 TAGLN2 BIN1 NAPSA UQCRC1 PPP1R15A TNIP3 CYBB NPTN CTSC CTSS KMT2E TAGAP NFKBIE RNF130 DUSP1 HPGD IL10RA ICOSLG DUSP3 REL PLAUR GMFG UBL3 PTPN6 STAP1 ARL4C ANXA5 AEBP2 LSP1 FCER1G AGPAT4 NFKB2 CCR7 NFKB1 S100A6 TKT LGMN SDE2 CXCL16 MARCKSL1 CD83 PEPD HEXB YPEL3 REST TMEM50A NFKBIA MSN SHISA5 BIN2 IFITM3 NFKBIB ANXA2 IL1R2 ALOX5AP CD48 MCUB IFITM2 CD300A IL4R TYROBP RAMP3 VIM LGALS3 TNFAIP3 BTG1 NFKBID SELENOP ARHGDIB CDK2AP2 RAP1B MYD88 BCL10 ICAM1 MCL1 FXYD5 HNRNPA3 CORO1A NCF2 NFKBIZ EHD1 LITAF PTAFR FAM110A LY86 NR1I4 EMP3 SYNGR2 KLRD1 SLAMF9 MARVELD1 LTB4R IER2 TMEM176B CFLAR IKBKB RPL8 ZC3H12A GADD45B PID1 S100A10 ARL5C PPP3CA NFE2L2 ITGB7 CSF2RA BIRC3 ZEB2 SOCS3 CRIP1 MCEMP1 SELPLG CD40 TSPO KDM6B LGALS1 IFNAR1 CSRNP1 NRROS

Column: CBF-40-718-s006.xlsx-cDC2m-gene
Genes (160): IRF1 EVL KMO ACTR3 IL10RB CTSA SNX21 S100A4 EIF3K COMMD8 STX16 ASAH1 DYNLT2B SRSF11 SLAMF8 HHEX IL16 HCLS1 CD82 SLC6A13 SAT1 PTPN22 RSRP1 B2M TIPE2 SLC12A9 PPFIA4 CAPZA2 CIITA LSP1 STARD5 CCL5 SLAMF7 GADD45G SLC46A3 PPP1R14A MAN2B1 RAC2 PLD4 VMA22 SELPLG HK2 UNC119 RASSF4 EIF3M PITHD1 SASH3 CRLF3 PID1 SAMHD1 LTB MDH2 CD37 BIN2 ELOVL1 LEPROT HES1 POLD4 CD74 RPS9 TALDO1 IGBP1 PFDN5 SLC35H1 HSP90AA1 CTSS RGS2 SPINT1 HFE GPR34 GPSM3 CD52 ASB2 IGSF6 GRK3 CALHM2 LRRC25 RBM38 VSIR SUSD3 CD40 P2RY6 MDH1 ADGRE1 TVP23B RGS3 ATP5F1C COX7A2L EID1 OGT PIGQ ALOX5AP ARHGAP45 ARHGAP15 RGS12 CD48 BCAP31 MYCL CNPY3 PPIB MMP12 ICAM1 LRRC58 TMEM59 TRIAP1 GSTO1 EIF3E PTPRC PGLYRP1 ABI3 NUDT16 IFI30 NAPSA CCT5 LRRK1 MYL12B MARCHF1 LYSMD2 EIF4A2 BATF3 JAML ADCY7 EHBP1L1 CCDC102A OTULINL FFAR2 HES6 HSPA1A DNAJC7 CITED2 ARL6IP5 RNASE6 CTSH TBC1D10C RSBN1 CD244 HSPA1B HPS3 FUS IMP3 PSENEN UNC93B1 CBFA2T3 BLOC1S2 LCP1 ACP5 ROGDI ADH5 MARVELD1 RPL27 EEF1D MYD88 CORO1A SLA TMBIM6 CCND1 SLC44A2 LY86 KNOP1 BCL11A

Column: CBF-40-718-s006.xlsx-cDC2m-Gene_list_devoid_of_ribosomal_proteins_and_pseudogenes
Genes (158): HK2 PITHD1 GPR34 EIF3M CITED2 CALHM2 RAC2 IMP3 GPSM3 SLAMF8 SUSD3 PLD4 SPINT1 EHBP1L1 UNC93B1 SAT1 BATF3 RSBN1 CD40 PSENEN LRRK1 CTSA ACP5 SASH3 CD48 MYD88 IGBP1 LEPROT MYCL BCL11A MMP12 HSPA1B TMBIM6 EVL HCLS1 NUDT16 GSTO1 MDH1 JAML BIN2 CNPY3 B2M KMO PPP1R14A LYSMD2 HES6 ASB2 COMMD8 GADD45G PGLYRP1 SLC44A2 CCDC102A S100A4 IRF1 CCT5 TRIAP1 ATP5F1C IFI30 CTSS P2RY6 VSIR ASAH1 ARHGAP45 PPIB ADCY7 PPFIA4 STARD5 PTPN22 TMEM59 ELOVL1 ARL6IP5 SLC6A13 SAMHD1 MAN2B1 CD244 IL10RB SRSF11 LRRC58 LSP1 ALOX5AP RNASE6 CBFA2T3 EIF3K ICAM1 PIGQ TVP23B DNAJC7 KNOP1 TALDO1 RASSF4 ACTR3 BLOC1S2 SLC12A9 CD52 SLC46A3 CRLF3 TBC1D10C HSPA1A SLC35H1 ADH5 MDH2 FFAR2 CD37 UNC119 CIITA GRK3 CD82 IGSF6 CTSH POLD4 RBM38 RGS3 SNX21 CORO1A HPS3 NAPSA SLAMF7 LCP1 ADGRE1 PFDN5 HSP90AA1 CCND1 ROGDI COX7A2L PTPRC RGS2 DYNLT2B FUS CCL5 CAPZA2 MARCHF1 STX16 LRRC25 TIPE2 PID1 SLA MYL12B RGS12 HES1 CD74 LTB EID1 HFE BCAP31 LY86 IL16 EIF4A2 ABI3 VMA22 EIF3E OGT HHEX RSRP1 MARVELD1 SELPLG OTULINL EEF1D ARHGAP15

Column: CBF-40-718-s006.xlsx-cDC2n-gene; CBF-40-718-s006.xlsx-cDC2n-Gene_list_devoid_of_ribosomal_proteins_and_pseudogenes
Genes (72): LCP1 MAN2B1 AGPAT4 TMBIM6 WNK1 TSPAN13 SELENOK DAD1 B2M CD83 LY6E IL2RG CYBA SSR4 PIM1 CD7 FGL2 ITM2B CTSS DENND4A CTSZ ITGAX EVI2A RBM39 CTSH HAVCR2 CD53 PLD4 CD86 PTPRC CD9 NAPSA HSPA5 GPR132 CD47 IL1R2 UNC93B1 PRCP ITGB2 GM2A CTSB LY86 SLC3A2 IQGAP1 TMED5 LAPTM5 NDUFA13 FCER1G TYROBP CLIC1 PLBD1 AHR SPAG9 SRGN IFNGR1 ATP6V0B TRPS1 HERPUD1 DNASE1L3 IFI30 FXYD5 SPECC1 SSR2 ALOX5AP PPIB CD52 CFP CD74 ATP6V0E1 IFITM2 PSAP SYNGR2

Column: CBF-40-718-s006.xlsx-cDC2o-gene; CBF-40-718-s006.xlsx-cDC2o-Gene_list_devoid_of_ribosomal_proteins_and_pseudogenes
Genes (19): IGF1 BLVRB HEBP1 PRXL2B SELENOP IL18 FTH1 APOE C1QB PLA2G2D HMOX1 NOP53 CTSD VCAM1 NR1H3 C1QA C1QC SPIC TYROBP

Column: CBF-40-718-s006.xlsx-Monocyte-gene
Genes (181): HFE ENO3 FCER1G PTPRC PTPN6 FYB1 BIN2 AP1S2 IER2 DOK3 PRR13 FAU SNRPB MGST1 ALOX5AP TGFBR1 KLF10 ADGRE5 POU2F2 PSENEN SAT1 CD9 STAP1 CAPNS1 ENO1 LFNG EMP3 CEACAM1 TMEM243 PGLYRP1 PPM1H G0S2 IFITM2 GNGT2 SSH2 NADK TGFB1 TENT5A CORO1A LAIR1 CDK2AP2 LDLRAD3 SPN KLF2 ARHGEF1 FGR TREML4 SAMHD1 CD300A JPT1 ID3 LY6E HCK MSRB1 CTSS IFITM3 NUPR1 MCL1 NR2F6 GPCPD1 TYROBP PSAP SLC11A1 LAMP1 SELENOP GRK3 NFE2L2 ZEB2 RHOA RNF149 ACE CXCR4 HES1 SRGN RAP1A RBPMS ATP1A1 PPARG ITGAL CLEC4E STK24 DUSP16 GNG5 ITM2B RAC1 H3-3B ARHGDIB PLAUR CD44 CD48 GNAI2 AGPAT4 SH3GLB1 ABI3 MSN CTSB ANP32A CD53 METRNL EIF1 TMEM50A PRKCD LGALS3 CYBB CX3CR1 RASGRP2 TMEM38B FABP4 MRPL33 FLNA CEBPB LILRA5 ITGB2 DPEP2 SAMSN1 RPS27 SUSD3 CYBA CSF1R OAZ2 SMC6 PBXIP1 YPEL3 ACOT9 CD36 GPX1 CDC42EP3 APOE IKBKB PILRA SPI1 RRAS SMPDL3A RBM39 PLA2G7 PID1 CD47 NCF2 ARPC1B CMPK1 CD68 KLF4 GMFG LAPTM4A EIF4EBP1 ABHD12 SLC16A3 SERINC3 MYO1G GSR SMPDL3B NR4A1 HPGD CD300E IFNGR1 KLF13 JUND STK10 LAPTM5 KLF3 LMO4 SGK1 ADSS1 B2M RAP1B LST1 IL17RA PLAC8 PRDX5 ADIPOR1 BTG1 SHISA5 BNIP3L ZBP1 TNFRSF1A TPD52 CD300LD FIS1 TMCC1 MEF2A FXYD5

Column: CBF-40-718-s006.xlsx-Monocyte-Gene_list_devoid_of_ribosomal_proteins_and_pseudogenes
Genes (180): NR4A1 LAMP1 NADK PLAUR STAP1 H3-3B FIS1 LFNG ADSS1 APOE RAP1A HFE CLEC4E STK10 ABI3 SAMHD1 TREML4 ENO1 LILRA5 CYBB CD36 SELENOP ADGRE5 NR2F6 ITM2B IL17RA TGFB1 CMPK1 CD300A KLF3 FLNA MCL1 IFITM2 JUND SLC11A1 PID1 SMPDL3A ALOX5AP RNF149 TMEM243 ARPC1B MSN HPGD TENT5A SH3GLB1 BNIP3L CD9 GPX1 CDK2AP2 EIF1 KLF10 PTPN6 SNRPB METRNL CXCR4 IFNGR1 CDC42EP3 AP1S2 PGLYRP1 CEBPB LY6E AGPAT4 YPEL3 ATP1A1 ADIPOR1 TNFRSF1A IKBKB FABP4 SUSD3 BIN2 NUPR1 LDLRAD3 PPARG NFE2L2 FAU TGFBR1 GNAI2 TMCC1 G0S2 CEACAM1 ID3 SPN FYB1 LAIR1 ACE NCF2 RBM39 CD48 GPCPD1 PBXIP1 MEF2A FGR PRR13 PLA2G7 HCK GSR DOK3 HES1 GNG5 SMPDL3B SSH2 CYBA CORO1A CD47 GRK3 ZBP1 RRAS SMC6 FCER1G SHISA5 KLF4 LAPTM5 OAZ2 PRDX5 JPT1 POU2F2 MYO1G SRGN EIF4EBP1 CX3CR1 PPM1H CD44 PSENEN LST1 CD300LD ARHGDIB RAP1B PILRA RBPMS TPD52 CD300E ABHD12 CSF1R CD68 SPI1 PTPRC IER2 LAPTM4A B2M BTG1 ITGAL PRKCD KLF13 TMEM38B DPEP2 KLF2 ZEB2 MRPL33 ACOT9 MGST1 SERINC3 TMEM50A ARHGEF1 IFITM3 FXYD5 GNGT2 LMO4 DUSP16 EMP3 PLAC8 ITGB2 SLC16A3 RAC1 RHOA CTSS SAMSN1 LGALS3 RASGRP2 STK24 PSAP SAT1 ANP32A CTSB SGK1 MSRB1 ENO3 TYROBP CAPNS1 CD53 GMFG
